Source: Rummagene, which extracts columns of genes from supplementary tables. Genes are given as human symbols even where the study used another organism, and not in the table's order.

Genes (75): AKT1, ALOX15, APOA1, AR, BCL2, BCL2L1, BIRC5, BMP2, C3, C5, CASP3, CASP9, CCL11, CCL3, CCND1, CD36, CD80, CD86, CHRNA7, COL1A1, CTSD, CYP1A1, CYP1A2, CYP1B1, CYP2C19, CYP3A4, DPP4, EDN1, EDNRA, ESR1, F2, FASLG, FOS, GATA3, GHSR, HMOX1, ICAM1, IDO1, IL10, IL2, IL5, IL6, ITGB3, JUN, MAPK1, MGST1, MMP2, MMP9, MYC, NCOA2, NOS2, NOS3, OPRM1, PGR, PIK3CG, PLA2G2A, PLA2G6, PLAU, PPARA, PPARG, PPARGC1A, PTEN, PTGS1, PTGS2, RAF1, RXRA, SDC4, SERPINE1, TGFB1, TLR4, TNF, TOP2A, TP53, VCAM1, VEGFA
Column: Table6.XLSX-Genes-Table_S4_Targets_of_ELeng_Capsules_overlapped_with_endometriosis_related_proteins; Table6.XLSX-Genes_and_Protein-Table_S6_Targets_of_ELeng_Capsules_overlapped_with_endometriosis_related_proteins
Caption: Click here for additional data file

Genes (179): ABCB1, ACACA, ACHE, ACSL4, ACTB, ADH1B, ADH1C, ADRA1A, ADRA1B, ADRA1D, ADRA2A, ADRA2B, ADRA2C, ADRB1, ADRB2, AHSA1, AKT1, ALOX15, ALOX15B, ANGPTL4, APOA1, APOB, APP, AR, ATF3, ATM, BCL2, BCL2L1, BIRC5, BMP2, C3, C5, CA2, CALCRL, CASP3, CASP9, CCK, CCL11, CCL13, CCL20, CCL3, CCND1, CCND3, CCR6, CD14, CD36, CD80, CD86, CDKN3, CES1, CHRM1, CHRM2, CHRM3, CHRM4, CHRM5, CHRNA2, CHRNA7, COL1A1, COL3A1, COL7A1, CPT1A, CPT2, CTSD, CXCL8, CYP1A1, CYP1A2, CYP1B1, CYP2C19, CYP2C8, CYP2C9, CYP3A4, CYP3A43, CYP7A1, DPP4, DRD1, ECE1, EDN1, EDNRA, EIF2AK3, EIF3L, ESR1, ESRRG, F10, F2, F7, FABP4, FABP6, FADS1, FADS2, FASLG, FASN, FECH, FFAR4, FOS, GABRA1, GABRA2, GABRA5, GABRA6, GATA3, GCG, GHSR, GPBAR1, HMOX1, HSF1, HSP90AB1, ICAM1, IDO1, IKBKB, IKBKG, IL10, IL2, IL4R, IL5, IL6, ITGB3, JUN, LBP, MAOB, MAPK1, MGAM, MGST1, MMP2, MMP9, MT-CO1, MT-CO3, MYC, NCOA2, NFATC3, NOS2, NOS3, NPM1, NQO1, NR1I2, NR3C2, OPRD1, OPRM1, PARP4, PCYT1A, PGR, PIK3CG, PLA2G1B, PLA2G2A, PLA2G6, PLAU, PNPLA8, PPARA, PPARG, PPARGC1A, PPT1, PRKACA, PRODH2, PRSS1, PTEN, PTGS1, PTGS2, PTPN3, PTPN6, RAF1, RASGRF1, RELA, RHO, RXRA, SDC4, SERPINE1, SLC22A5, SNCA, STAT1, TGFB1, TLR4, TMPRSS11D, TNF, TOP2A, TP53, TRAPPC3, TRPM5, TYR, UGT2B17, VCAM1, VEGFA
Column: Table5.XLSX-Sheet1-Unnamed_1
Caption: Click here for additional data file

Paper: PMC8249582
